Paper: PMC12718570
Source: Rummagene, which extracts columns of genes from supplementary tables. Genes are given as human symbols even where the study used another organism, and not in the table's order.

Column: jitc-13-12-s002.pdf-3-GAPDH
Genes (10): ACTA2, ARG1, EPCAM, FAP, GZMB, MCAM, MRC1, NOTCH3, PECAM1, PTPRC
